Paper: PMC9120190
Source: Rummagene, which extracts columns of genes from supplementary tables. Genes are given as human symbols even where the study used another organism, and not in the table's order.

Column: 41467_2022_30481_MOESM9_ESM.xlsx-3f-Unnamed_2; 41467_2022_30481_MOESM9_ESM.xlsx-3g-Unnamed_2
Genes (5): ACTA2 CDC42EP5 CDH24 ECM1 EGR1
